Paper: PMC6170477
Gene lists read by software from the paper's tables and supplementary files (Rummagene). Names were converted to human gene symbols, whatever the organism studied; row order is not kept.

Column: 41419_2018_Article_1056.nxml--Protein_ID
Caption: a shotgun proteomics approach usually applied to obtain overviews of protein expression in biological samples**1**  Neimann–Pick disease type C1-specific proteins that are differentially expressed by treatment with HPβCD or HPγCD. LAMP-1 protein was identified as significantly upregulated upon HPγCD treatment (also upon HPβCD treatment when compared with the NPC group) as compared to either healthy or NPC control cellsMMS19GLSDARSFLNAHSPA1ARARSRPL14AHNAK2CIAO1CKBGOLGA3RPL23ASARSGMPPBPFN2EIF3KRUVBL2RPS16RPL30ATP6V1E1ENO1VCPPCNAMYOFCAPZA2PCK2CLIC1SNX6PSAT1PRKDCG6PDPA2G4STRAPPSMD5EHD2LAP3ARPC4PSMD11NPEPPSSERPINB2CMBLETFAMARSPSMB4SSBLAMP1
Genes (44): GMPPB PCNA SSB GOLGA3 AHNAK2 RPL23A LAMP1 G6PD GLS RPS16 PSAT1 PSMD11 STRAP MMS19 EIF3K RPL30 CKB CIAO1 CAPZA2 SERPINB2 ARPC4 PCK2 PSMB4 ETFA DARS1 PFN2 PSMD5 ATP6V1E1 LAP3 HSPA1A SNX6 FLNA RPL14 PA2G4 CMBL RUVBL2 VCP NPEPPS MYOF ENO1 PRKDC EHD2 CLIC1 RARS1
